Paper: PMC12329713
Gene lists read by software from the paper's tables and supplementary files (Rummagene). Names were converted to human gene symbols, whatever the organism studied; row order is not kept.

Column: es5c03052.nxml-3-Protein
Genes (13): IFNG, MMP12, CXCL10, CCL13, LAMP3, CD5, TNFRSF4, IL32, CX3CL1, HBQ1, CD83, CRNN, IL2

Column: es5c03052_si_002.xlsx-Excel_Table_S1-Unnamed_1; es5c03052_si_002.xlsx-Excel_Table_S2-Unnamed_1; es5c03052_si_002.xlsx-Excel_Table_S3-Unnamed_1; es5c03052_si_002.xlsx-Excel_Table_S4-Unnamed_1; es5c03052_si_002.xlsx-Excel_Table_S5-Unnamed_1; and 2 more
Genes (431): TNFRSF1B, FLT3, IL5, TBL1X, GFER, GPNMB, BST2, VAT1, L1CAM, USO1, KLK6, DPEP1, SELP, FABP4, CPE, NECTIN4, CCL13, TFF3, TNFRSF12A, IL10, CD22, CD163, CEACAM3, FOXO3, TNFSF10, FUS, PSME1, DEFB4A, HBQ1, CDCP1, XPNPEP2, NCR1, PDCD1, NOS3, ACTN4, CXCL8, SCGB3A2, CCL27, PHOSPHO1, SLAMF1, EGFR, CA9, CEACAM5, CSF1, IL4, AARSD1, IKZF2, IL1B, TNFSF13B, RFNG, ARTN, VIM, ALPP, ACAA1, GZMB, OSM, FADD, PSG1, VMO1, SPON1, FOLR3, EPHA2, CALCOCO1, PCSK9, IL6, WFDC2, FLT1, NCS1, DUSP3, SFTPA1, ABHD14B, DLK1, CCL2, S100A11, FGF19, CNPY2, IL17RA, TXNDC15, TRRAP, DLL1, IL12RB1, TSLP, TNFRSF21, ING1, CDH5, ITGB2, CDC27, SFRP1, AIF1, TNFAIP8, ITGB5, CDH15, CSTB, SDC1, CRIP2, IL2, RNF31, CD93, ANXA10, IFI30, GALNT7, GBP2, TPMT, MMP2, MYO9B, ITGAV, MMP7, NELL1, TNFRSF10C, SNCG, PODXL, CXCL10, CCL19, COL9A1, RARRES2, LY9, ICOSLG, PTPRM, CASP2, KIRREL2, IFNL1, IGF1R, FCAR, EIF4B, CPB1, CRIPTO, TNFSF12, NPY, RBKS, ISLR2, TFPI2, VPS37A, LIF, VSTM1, TNFSF14, PSMD9, PRTN3, AKR1B1, LYPD3, FHIT, CCT5, ANPEP, NT5C3A, UBAC1, SEZ6L, TGFA, SPP1, IL2RB, MSLN, DSG3, PCDH1, DCTPP1, TNFRSF9, KIFBP, CETN2, CD70, CXCL16, CCL24, S100A4, MMP9, HSPB6, GRN, CXCL14, TNFRSF1A, DNER, CCL4, CD6, PLAUR, RET, IL15, CD40LG, PAEP, ILKAP, RSPO3, TPT1, IMPA1, COL1A1, VWA1, RP2, TNFRSF14, PECAM1, LTBR, CRADD, ELOA, PGLYRP1, LAP3, IL17A, CD83, CPA1, ATP6V1F, TEK, INPP1, FGFBP1, TBCB, SELE, MAD1L1, LAMP3, ASGR1, CCL28, GOPC, NGF, NAMPT, DRG2, WWP2, TREML2, GPC1, CLSTN1, PMVK, IL13, HSPG2, CD244, CRTAM, LTA, SCG2, DPEP2, CDHR2, IFNG, GPA33, BRK1, IL12B, HLA-E, TGFBR2, ICAM2, TNFRSF6B, PPY, LEPR, LYN, CX3CL1, CTSD, DCN, TFPI, PPP3R1, HEXA, CEACAM1, CXCL11, IL3RA, FLT4, NAA10, ADGRB3, CCL17, GDF15, NTF3, IL32, CXCL1, S100A12, AXIN1, IL7, CD302, SCGN, FAS, SRP14, GAMT, FASLG, GGT5, ADAM15, STAMBP, NEFL, KLB, IL17C, CDH17, CHIT1, S100A16, FGF2, EREG, HSP90B1, PDCD1LG2, PTN, NPM1, CD5, KIR3DL1, TNFRSF4, KLK13, CCL23, JCHAIN, ADGRG1, CXCL5, CTSZ, CD207, IL33, ANGPT2, MMP12, SIRT2, ARG1, KIR2DL3, AREG, CTF1, CD160, MB, FKBP5, SULT1A1, LACTB2, TXLNA, ALCAM, NDRG1, GGA1, LSP1, UBE2F, SPARC, FURIN, TNF, PRTFDC1, CD33, HGF, YTHDF3, IFNGR1, FOLR1, CD300E, CCL8, CCL11, PI3, CHI3L1, CNTN1, AKT1S1, IL10RB, PLA2G10, RPS6KB1, GZMH, MPO, PTPN1, CD48, ARHGAP25, TNFRSF11B, CXCL6, ERBB2, CCL25, CDKN1A, FKBP7, CCL16, GZMA, PON3, ANXA1, IL20RA, NXPH1, ABL1, HMBS, CCL3, TCL1A, SMOC1, EPHA10, KLK4, LAG3, ADA, VPS53, MIA, CASP3, IFNGR2, AIMP1, CD274, CLIP2, IGFBP1, MLN, LTBP3, CCL7, CXCL13, RETN, CCL20, PTS, CD4, AFP, IL18, IL17F, MMP10, SCAMP3, GSTP1, AZU1, ANGPT1, CERT1, KLRD1, ERP44, IL1R2, ATP6V1D, SPINK4, HMOX1, CXCL12, FCRLB, GP6, AOC1, CRNN, IL1R1, CCL15, TNFSF11, ESM1, CD40, CD8A, WIF1, ECE1, PSPN, CGB3, AXL, TLR3, PFDN2, TIMP4, CST5, CD63, IL6R, CTSV, VEGFA, CPVL, CD28, TNFSF13, MANSC1, KLK11, LIFR, PTP4A1, RAB6A, FGFR2, CARHSP1, KITLG, EGF, MMP3, ERBB4, CXCL9, TNFRSF13C, NRTN, CCN1, C1QA, IGFBP7, TNFRSF19, CBLN4, HMOX2, EPHB4, SCLY, ICAM4, SFTPD, CD27, TPPP3, PGF, GDNF, FUT8, ERBB3, MEPE

Column: es5c03052_si_002.xlsx-Excel_Tabl_S8-Unnamed_1
Genes (141): ICAM2, EPHA10, CD300E, IL1B, NPM1, CSF1, CST5, CXCL11, IL33, SPARC, GGA1, ISLR2, AARSD1, PODXL, L1CAM, CX3CL1, CGB3, CXCL8, CRNN, PFDN2, ACAA1, KLK4, PSPN, EPHB4, CARHSP1, COL9A1, CXCL1, TNFRSF12A, TNFRSF9, CD244, NECTIN4, IL12RB1, CCL28, TGFBR2, GFER, SMOC1, CXCL9, IFNL1, ADAM15, CCL11, PSME1, PLAUR, RSPO3, IFNG, GDNF, LEPR, CXCL10, AFP, FOLR1, LY9, TNFSF10, TNFRSF19, DPEP2, ELOA, FUT8, ARG1, DCTPP1, AREG, CD6, CD4, ICOSLG, CXCL13, HBQ1, DLL1, ANGPT1, CD83, TNFRSF1A, TNFSF14, VEGFA, IGFBP1, CEACAM3, IMPA1, TNFRSF4, SDC1, CCL20, CPVL, TXLNA, HSPB6, CCL13, FOLR3, PRTN3, IL2RB, MPO, ILKAP, FCAR, SPINK4, CD5, CNTN1, CXCL5, FASLG, IFNGR1, GBP2, WFDC2, PDCD1LG2, YTHDF3, CD33, PGF, ERBB2, CXCL12, COL1A1, MSLN, CCL17, FUS, HEXA, PDCD1, AKT1S1, ITGB2, PSMD9, IL4, ALCAM, MYO9B, CDCP1, IL2, BST2, ATP6V1D, NRTN, IL17C, IL32, HMBS, EREG, TNFSF11, CXCL6, CNPY2, ALPP, CCN1, ERBB4, CDH17, DEFB4A, NEFL, ARTN, MMP10, TFF3, CD302, C1QA, CASP2, LAMP3, ADA, MMP12, TNFRSF1B, FCRLB, SRP14

Column: es5c03052_si_002.xlsx-Excel_Tabl_S10-Unnamed_1
Genes (112): CPB1, FGFBP1, IGFBP1, CD5, AFP, CD6, FCRLB, CCL16, ERBB4, IL33, DLL1, IL5, ESM1, CPE, TNFSF11, GALNT7, SDC1, ISLR2, MSLN, GPA33, WIF1, MANSC1, CGB3, CD70, AREG, IFNG, IL15, FCAR, IFNL1, LAMP3, CRNN, CCL15, PDCD1, RAB6A, IL17A, NELL1, CCL2, WFDC2, TSLP, IL20RA, TNFRSF1B, ANGPT1, MMP9, SRP14, PLAUR, GRN, CRIP2, PODXL, ARG1, NTF3, HBQ1, HMBS, TNFSF13, TGFA, CNTN1, IL12RB1, CX3CL1, CCN1, ALCAM, PSPN, EGFR, S100A12, LIF, CXCL8, CDH17, CD93, KITLG, IL17C, TNFRSF14, CCL17, SELE, MYO9B, ALPP, TPPP3, IL32, CD83, TNFRSF6B, CRTAM, EPHB4, ERBB2, JCHAIN, IL1R1, CCL13, IL10, FOLR1, LSP1, CXCL16, FUT8, CXCL10, CCL11, HEXA, TNFRSF11B, IL17F, SPARC, LEPR, CD244, CPA1, ITGAV, KLK6, ITGB2, S100A4, C1QA, GGT5, CNPY2, CEACAM1, TFF3, L1CAM, ICOSLG, CXCL1, SEZ6L, GPC1, GDNF

Column: es5c03052_si_002.xlsx-Excel_Tabl_S11-Unnamed_1
Genes (10): IL5, IL32, FCRLB, CCL2, PSPN, CCL13, CD5, SPARC, IFNG, PODXL

Column: es5c03052_si_002.xlsx-Excel_Table_S12-Unnamed_1
Genes (135): CD160, CGB3, TNFRSF9, ELOA, TNFRSF1B, KIR2DL3, L1CAM, GGA1, SRP14, CXCL1, HMBS, CD6, DEFB4A, HBQ1, SCG2, CD5, PGF, IFNG, SPARC, WFDC2, CXCL13, MMP12, ALPP, ARG1, CRNN, PLAUR, TNFRSF4, ADA, CCL17, NOS3, TNFRSF10C, PRTN3, VEGFA, IGFBP1, PODXL, PDCD1LG2, C1QA, SPINK4, TNFSF11, RSPO3, LIF, IL12RB1, CD40, IL17C, NPM1, CXCL8, DPEP2, DCTPP1, ARTN, AREG, CNPY2, ERBB2, CST5, ITGB2, CXCL11, ANGPT1, CDH5, CCL13, GBP2, RETN, HSPB6, FUT8, CARHSP1, COL9A1, IL33, TNFRSF1A, TNFRSF12A, TNFRSF6B, PFDN2, HEXA, GFER, FCRLB, ALCAM, CXCL9, ITGAV, IL2, CCL20, GDNF, IL32, ISLR2, TPMT, CXCL6, LAMP3, EREG, MSLN, LY9, CCL28, IL2RB, CCL11, CD33, LIFR, TNFRSF19, TFF3, CXCL5, LEPR, ADAM15, TNFSF13, ERBB4, CEACAM3, CDH17, CXCL10, TCL1A, SMOC1, SDC1, CD4, CXCL12, YTHDF3, TNFSF10, NEFL, CX3CL1, IL18, CD300E, FCAR, HLA-E, NECTIN4, BST2, ICOSLG, SFTPA1, CBLN4, CSF1, FASLG, CD83, AFP, FOLR1, PSME1, ICAM2, TGFBR2, FGFBP1, CCN1, PSMD9, IL4, PDCD1, PTPRM, CPVL, COL1A1

Column: es5c03052_si_002.xlsx-Excel_Table_S13-Unnamed_1
Genes (6): CRNN, IFNG, CD5, CCL13, IL32, HBQ1
